Paper: PMC6868153
Source: Rummagene, which extracts columns of genes from supplementary tables. Genes are given as human symbols even where the study used another organism, and not in the table's order.

Column: 41598_2019_53481_MOESM1_ESM.docx-1-Genes
Caption: regulate bone remodeling. The primary scientific activities and participating institutions are reported in Table **S1**  Supplementary Info
Genes (5): BGLAP, COL1A1, COL3A1, DCN, RUNX2
